Paper: PMC13788104
Gene lists read by software from the paper's tables and supplementary files (Rummagene). Names were converted to human gene symbols, whatever the organism studied; row order is not kept.

Column: v1.xml-Table_2-Genes
Genes (6): CDK6, FUT1, IZUMO1, KRI1, MAMSTR, RASIP1
